Paper: PMC8732312
Gene lists read by software from the paper's tables and supplementary files (Rummagene). Names were converted to human gene symbols, whatever the organism studied; row order is not kept.

Column: NIHMS1752910-supplement-Figure_2_Source_Data.xlsx-Fig_2a-Unnamed_2; NIHMS1752910-supplement-Figure_2_Source_Data.xlsx-Fig_2b-Unnamed_2
Genes (31): ACKR2 ARHGEF15 ATP5PF BAG6 C12orf57 C2 C3 C4A C5 C6 C6orf47 C7 C9 CD80 CENPX CLIC1 DIO2 DIO3 ENPP3 F2 F3 F5 F7 F8 F9 GPANK1 MAB21L3 MSH5 NDUFA2 PLEKHM1 UBA7
